Source: Rummagene, which extracts columns of genes from supplementary tables. Genes are given as human symbols even where the study used another organism, and not in the table's order.

Genes (5): ADORA1 ADORA2A ADORA2B ADORA3 GAPDH
Column: mmc1.pdf-0-Gene_symbol

Genes (25): ABCC3 CLDN10 EPHA1 EPHB6 ERBB2 FBLIM1 GGT6 IFFO2 IGSF3 KCNK5 LRG1 LYPD1 MYRF NHSL3 PLPP2 PMEPA1 PPP1R1B RBPMS RGS3 RHOV SLC52A3 SPINT1 SYT12 TRPV6 TSPAN15
Column: mmc1.pdf-1-Gene_2_symbol

Genes (35): ACAA1 ADCY5 ASAP3 CAMKK2 CDH3 CGN CLGN CNN2 CSMD2 CTSH EFNA4 ELF3 EPHB4 EPN3 ESRP2 FGD3 FUT6 GGT1 GOLM1 HNF1B IDH2 IL27RA IL4R KCNQ1 KIF1C LGALS9 NEK6 PCED1B SDC3 SFRP5 SHMT1 SLC8B1 SMO ST6GALNAC2 TRPV4
Column: mmc1.pdf-2-EVC

Genes (25): ACSS1 BMI1 C1RL CAPN6 CDC42EP3 CEP15 FGFR2 GPR157 GRB7 KRT8 LAD1 LITAF ONECUT1 PALM3 PDZK1IP1 PROM2 PTPRF RAB39B SCNN1A SOX9 TBC1D16 TMEM102 TMEM63A TSPAN14 ZNF569
Column: mmc1.pdf-3-RIPK3

Paper: PMC13628652
